Paper: PMC8293473
Gene lists read by software from the paper's tables and supplementary files (Rummagene). Names were converted to human gene symbols, whatever the organism studied; row order is not kept.

Column: proteomes-09-00032.nxml--Urinary_Peptides
Caption: The classifier peptides and their properties are listed in **Table 2**  Twenty-nine defined biomarkers for fibrosis: In the first column, gene symbols are given followed by amino acid sequences. Also listed are the adjusted p-values; mean peptide intensities (normalized using internal standards) in fibrosis (IFTA ≥ 15%) and no fibrosis (IFTA < 10%) groups are given with fold change (fibrosis/no fibrosis) for the training cohort 100/100. In addition, the unadjusted Wilcoxon p-values, mean intensities, and fold change for the etiology-matched cohort are given (55/55). * This peptide could not be validated in the etiology-matched cohort (significant regulation in opposite direction)Gene SymbolCOL10A1COL1A2AHSGPIGRCOL3A1SERPINC1COL2A1COL4A1COL1A1HBA1COL22A1COL18A1FGA
Genes (13): COL1A1, COL2A1, COL3A1, COL10A1, HBA1, SERPINC1, AHSG, COL22A1, FGA, COL18A1, COL4A1, COL1A2, PIGR
